Paper: PMC6891097
Gene lists read by software from the paper's tables and supplementary files (Rummagene). Names were converted to human gene symbols, whatever the organism studied; row order is not kept.

Column: JCB_201905064_TableS1.xlsx-1_KOvsWT_Incr_Ess-gene_id
Caption: Table S1 (Excel)
Genes (99): KIF3C, MCM10, FBXO25, PRRC2A, PAGE2B, MC4R, PCM1, EFCAB5, PPM1B, LEPR, PIK3CB, FXYD3, LRRC59, ZNF839, POLE4, SEC61G, FAM3B, PIN4, ZNF609, KMT5B, TAX1BP3, RAB44, CISD3, LSM12, RPL3, PPFIBP1, AREL1, RGL4, KIF2C, GFRA3, TARS3, FMC1-LUC7L2, CAPSL, TCERG1, TRPC5OS, MEOX1, GDNF, DMAC1, PEX26, PLCE1, ANKRD18B, LRRC57, ETV1, SPAG8, POLE3, LEO1, PTPRF, CDK2AP1, BTAF1, ANXA9, USP30, CCDC88A, CCNDBP1, PRMT2IP, PPP6R3, DNAH10, KLHL42, RB1CC1, ZNF536, TTC23, ARL5A, COQ2, STK36, VRK1, ACY1, CFAP52, MAP3K8, FBXO48, H3C8, PANK2, ACADVL, SLC1A3, FZD2, KRTCAP2, IGFBP4, CDC25A, SURF4, SLC5A1, UIMC1, IQCH, HIGD2A, PATJ, TNFRSF10D, SLC5A3, OAS3, NFE2L2, SLC25A34, RPAP1, VEZF1, BRPF1, UBE2D3, CHORDC1, KRTAP4-2, SLAIN2, APOC1, CACNG1, C11orf91, SCAMP1, CD248

Column: JCB_201905064_TableS1.xlsx-2_KOvsWT_Red_Ess-gene_id
Caption: Table S1 (Excel)
Genes (45): HOXD13, HEMK2, TMEM196, HGH1, TOP3B, CAD, RHEX, ZNF280A, RNF215, NTSR1, RFLNA, TMEM204, MCL1, DERL1, CDIPT, GPR75, GPATCH3, TNRC18, PECAM1, IDH3B, IRF8, GGT6, NAPRT, CAPN11, CNOT12, THUMPD3, NDST1, DHODH, MUC2, LY6K, VWA1, ZNF500, LDLRAD1, SAMHD1, AFAP1, FCHSD2, ZBTB7B, CD247, TTC16, HOGA1, APH1A, SCAMP3, FBRSL1, LBP, INTS3

Column: JCB_201905064_TableS1.xlsx-3_KOvsWT_Incr_Growth_Supp-gene_id
Caption: Table S1 (Excel)
Genes (85): EXOC3L1, PSAPL1, SLC49A4, FKBP1B, MMP10, KIF15, GCK, LY6G5C, HAPLN3, NFKBIB, RRAGC, JAG1, DLC1, AKR1B1, RAB38, RNF130, TIGD7, CHURC1, TRADD, GATM, MPST, RFX1, DHRS2, LGR5, TRIM59, RFPL4B, FCSK, CYSLTR2, CAPN15, RBMY1F, GRID1, RHOJ, AGAP1, ZNF397, SLC1A5, NTHL1, SLC35D3, EMC8, CFAP141, C10orf120, LHFPL7, USP51, NXPE1, POU3F2, FYRD1, ALAS2, SMAD6, DEFB1, AKAP9, TXNRD2, HMGXB3, SIRT6, GLA, IL1RAPL2, POPDC2, FGFBP3, NOAZFP, CANT1, PRICKLE2, INPP4B, LZTR1, DPF1, TPST2, RAB29, KIFC1, NRGN, HILPDA, DIRAS3, OR4A15, CNDP1, TMEM18, FUT1, SLC12A4, OPRK1, FA2H, PLEKHA2, DDB2, RNF151, ZNF3, FLYWCH2, RAPGEF5, FAM222B, TAS2R4, HIGD1A, DUXA

Column: JCB_201905064_TableS1.xlsx-4_KOvsWT_Red_Growth_Supp-gene_id
Caption: Table S1 (Excel)
Genes (72): SLC25A43, TAS2R14, MTUS1, PRELID2, KCNT2, FATE1, KLRC2, KIAA1217, KRABD5, GRAMD4, SNAP29, FLVCR2, NMU, LRRTM1, FSIP2, BMAL2, PPM1E, TRIM35, SERPINI1, KLRF1, NEK4, PNMA8B, FAIM2, CAPZA2, TCEA3, MAGEB6, TARP, NAB2, BEX4, TDO2, C12orf71, NNMT, PITPNC1, TMEM182, NAA11, CRH, LILRA4, HMX3, ENTREP2, SLC38A6, COL4A6, IPCEF1, TBL1X, HES2, NRCAM, SULF2, ASAH1, FAM162B, ABO, CUL5, WDR49, CTPS2, ZC3H6, SNX31, PLCZ1, CIMIP5, CD40LG, PLXNC1, C11orf71, GALC, NDUFA10, ZNF791, AIDA, XK, USP45, TAOK1, MPZL1, MS4A2, BCL2L13, LILRB5, LAIR2, ASB12
